Paper: PMC10050551
Source: Rummagene, which extracts columns of genes from supplementary tables. Genes are given as human symbols even where the study used another organism, and not in the table's order.

Column: fgene-14-1151651.nxml--Gene
Caption: method (Liang et al., 2019). The primers used in this study were listed in **Table 1**  Primers for quantitative real-time PCR (qPCR)PECAM1FCOL3A1CD4ITGB3TLR4RN18s
Genes (5): ITGB3, COL3A1, CD4, PECAM1, TLR4
